Paper: PMC6286226
Gene lists read by software from the paper's tables and supplementary files (Rummagene). Names were converted to human gene symbols, whatever the organism studied; row order is not kept.

Column: v1.xml-Table_2-Unnamed_2
Genes (9): SH3BP4, ZSCAN22, ZNF766, FAM8A1, RPL28, ZSWIM5, CCDC97, RGS3, BUD13

Column: v1.xml-Table_4-Unnamed_1
Genes (6): ZNF766, ZSWIM5, ZSCAN22, RPL28, FAM8A1, SH3BP4
